Gene lists read by software from the paper's tables and supplementary files (Rummagene). Names were converted to human gene symbols, whatever the organism studied; row order is not kept.

Genes (8): DBH, DDC, HTRA2, PARK7, PINK1, PRKN, SLC6A3, TH
Column: CNS-30-e14901-s001.docx-7-Gene

Paper: PMC11298202
